Paper: PMC5116403
Source: Rummagene, which extracts columns of genes from supplementary tables. Genes are given as human symbols even where the study used another organism, and not in the table's order.

Column: v1.xml-Table_1-Gene
Genes (26): CCL5, CTSL, CTSS, CXCL11, CXCL8, DHX58, FADD, FOS, HSP90AA1, IFIH1, IL18, IL6, JUN, MAP2K1, MAP2K3, MAP3K1, MAVS, OAS2, PIN1, PYDC1, RIGI, SPP1, STAT1, SUGT1, TRADD, TRIM25
